Paper: PMC10667920
Gene lists read by software from the paper's tables and supplementary files (Rummagene). Names were converted to human gene symbols, whatever the organism studied; row order is not kept.

Column: Table3.XLSX-Sheet1-Gene
Caption: Click here for additional data file
Genes (12): SLC2A14, LCN2, CD3G, ORM1, KLRB1, CLEC5A, MGAM, MCEMP1, SLAMF7, MMP9, IL1RN, PRF1

Column: Table3.XLSX-Sheet1-Gene_1
Caption: Click here for additional data file
Genes (8): MCEMP1, MMP9, SLC2A14, ADGRG3, IL1R2, KLRB1, CLEC5A, LCN2

Column: Table3.XLSX-Sheet1-Gene_2
Caption: Click here for additional data file
Genes (7): KLRB1, CLEC5A, ADGRG3, MGAM, LCN2, MCEMP1, MMP9

Column: Table3.XLSX-Sheet1-Intersection
Caption: Click here for additional data file
Genes (5): LCN2, CLEC5A, KLRB1, MCEMP1, MMP9
